Paper: PMC7068133
Source: Rummagene, which extracts columns of genes from supplementary tables. Genes are given as human symbols even where the study used another organism, and not in the table's order.

Column: Table_1.docx-0-Gene_name
Caption: master mix (FastStart Universal SYBR Green Master [ROX]; Roche). Primer sequences are listed in **Supplementary Table S1**  Click here for additional data file
Genes (7): PDE6B, ATOH7, SAG, GNAT1, RCVRN, GAPDH, PDE6G
